Paper: PMC4745343
Source: Rummagene, which extracts columns of genes from supplementary tables. Genes are given as human symbols even where the study used another organism, and not in the table's order.

Column: PPAR2016-7359521.nxml--Gene
Caption: the SYBR Green PCR MasterMix (Life Technologies). The primer sequences used are shown in **Table 1**  PCR primers used in this studyAdiponectinCEBPαDGAT1DLK1FABP4FASGAPDHHO-1ICAM1IL1βIL6IL8IRS1LEPTINME1NFκBPPARαPPARγPPARδSCDSIRT1SREBP-1cTNFα
Genes (18): ICAM1, IL6, CEBPA, ME1, FABP4, CXCL8, HMOX1, GAPDH, TNF, IRS1, NFASC, DGAT1, DLK1, FAS, SIRT1, SCD, IL1A, PPARA
